Paper: PMC10667269
Gene lists read by software from the paper's tables and supplementary files (Rummagene). Names were converted to human gene symbols, whatever the organism studied; row order is not kept.

Column: 41467_2023_42855_MOESM10_ESM.xlsx-S_Data_7_MM-Unnamed_1; 41467_2023_42855_MOESM10_ESM.xlsx-S_Data_7_Z-Score-Unnamed_1
Caption: group 1 with either group 2 or 3; Kruskal-Wallis Rank Sum test (Supplementary Data **7**)  Supplementary Data 7
Genes (33): S100A8, MT-ND6, LARGE2, COX7A2, MAGI3, PKIG, ATP8B3, IFI6, NIBAN3, TCF7L2, CD22, CLEC17A, CPNE5, FADS3, DERL3, NDUFA1, MMP11, CARD16, NOMO2, TCL1A, CD19, NDUFS5, S100A12, PLPP5, CLSPN, SOCS1, CLCF1, LRRC24, TCAF1, BHLHA15, ZFHX3, LAMA5, ATP5ME
